Paper: PMC11266569
Source: Rummagene, which extracts columns of genes from supplementary tables. Genes are given as human symbols even where the study used another organism, and not in the table's order.

Column: 41467_2024_50282_MOESM4_ESM.xlsx-SD6-gene_id; 41467_2024_50282_MOESM4_ESM.xlsx-SD6-gene_name
Genes (33): ANKRD22 APOBEC3A APOL3 APOL6 BATF2 BTN3A3 C2 CD40 CIITA CTSS CXCL10 CXCL11 DEXI ETV7 GBP1 GBP4 GBP5 GRPEL1 HLA-DRA HLA-E HLA-F IDO1 IRF1 NLRC5 P2RX7 PARP14 PSMB9 SEPTIN10 SERPING1 SLAMF7 STAT1 TAP1 WARS1
